Paper: PMC6637732
Gene lists read by software from the paper's tables and supplementary files (Rummagene). Names were converted to human gene symbols, whatever the organism studied; row order is not kept.

Column: fnins-13-00719.nxml--Unnamed_0
Caption: chemokines detected in the ELISA did not change at any time after blast examined (**Table 1**)  Quantification of cytokines and chemokines in the retina and ON after injuryG-CSFGM-CSFIFNγIL-1αIL-1βIL-2IL-4IL-5IL-6IL-7IL-9IL-10IL-12(p40)IL-12(p70)IL-15IL-17IP-10KCMCP-1MIP-1αMIP-1βMIP-2
Genes (12): IL17A, CCL2, IL15, IL4, IL6, IL5, CALCA, IL9, IL2, CXCL10, IL10, IL7
